Paper: PMC11949503
Gene lists read by software from the paper's tables and supplementary files (Rummagene). Names were converted to human gene symbols, whatever the organism studied; row order is not kept.

Column: CTM2-15-e70291-s001.docx-1-TBP
Genes (8): CCL3, CCL4, CXCL1, CXCL2, GAPDH, IL6, MPO, NOS2
